Paper: PMC5435581
Source: Rummagene, which extracts columns of genes from supplementary tables. Genes are given as human symbols even where the study used another organism, and not in the table's order.

Column: main.nxml--Immunostaining_Panel
Caption: peripheral blood mononuclear cells (PBMCs) on 8 selected patients from the DILT1D clinical study. **Table 1**  Antibodies and immunostaining panels used for flow cytometry. Detailed description of the fluorochrome-conjugated antibodies and immunostaining panels used to immunophenotype and flow sort the assessed CD4+ T cell populationsDILT1D Treg immunophenotyping (Whole blood)CD25aCD127CD45RACD14CCR6IL-6RCD8CXCR3CD62LIL-6RhiTreg immunophenotyping (Freshly isolated PBMCs)CD4CTLA-4PD-1HELIOSKi-67FOXP3IL-6RhiTIGIT- Treg immunophenotyping (Freshly isolated PBMCs)HLA-DRTIGITCD161FACS Sorting (Freshly isolated PBMCs)CD25Proliferation dyeIL-17/IL-10 production (Freshly isolated CD4+T cells)IL-17ICIL-10Viability DyeChemokine receptor profiling (Freshly isolated PBMCs)CD27CCR4CCR10CXCR5CD15sRORγt / gut-homing immunophenotyping (Freshly isolated CD4+T cells)CD3ITGB7ITGA4CCR9RORγ/γt
Genes (22): CCR10, CCR4, CCR6, CCR9, CD14, CD27, CD4, CD8A, CTLA4, CXCR3, CXCR5, FOXP3, IKZF2, IL10, IL17A, IL6R, IL7R, ITGA4, ITGB7, KLRB1, SELL, TIGIT

Column: mmc3.xls-Sheet1-Table_3_Transcriptional_profile_of_sorted_T_cell_subsets_upon_in_vitro_activation
Caption: Supplementary material
Genes (535): ABCB1, ABCF1, ABL1, ADA, AHR, AICDA, AIRE, ALAS1, APP, ARG1, ARG2, ARHGDIB, ATG10, ATG12, ATG16L1, ATG5, ATG7, ATM, B2M, B3GAT1, BATF, BATF3, BAX, BCAP31, BCL10, BCL2, BCL2L11, BCL3, BCL6, BID, BLNK, BST1, BST2, BTK, BTLA, C1QA, C1QB, C1QBP, C1R, C1S, C2, C3, C4BPA, C5, C6, C7, C8A, C8B, C8G, C9, CAMP, CARD9, CASP1, CASP10, CASP2, CASP3, CASP8, CCL11, CCL13, CCL15, CCL16, CCL18, CCL19, CCL2, CCL22, CCL23, CCL24, CCL26, CCL3, CCL4, CCL5, CCL7, CCL8, CCND3, CCR1, CCR10, CCR2, CCR5, CCR6, CCR7, CCR8, CCRL2, CD14, CD160, CD163, CD164, CD19, CD1A, CD1D, CD209, CD22, CD24, CD244, CD247, CD27, CD276, CD28, CD34, CD36, CD3D, CD3E, CD4, CD40, CD40LG, CD44, CD46, CD48, CD5, CD53, CD55, CD58, CD59, CD6, CD7, CD74, CD79A, CD79B, CD80, CD81, CD82, CD83, CD86, CD8A, CD8B, CD9, CD96, CD99, CDH5, CDKN1A, CEACAM1, CEACAM6, CEACAM8, CEBPB, CFB, CFD, CFH, CFI, CFP, CHUK, CIITA, CISH, CLEC4A, CLEC4E, CLEC5A, CLEC6A, CLEC7A, CLU, CMKLR1, CR1, CR2, CRADD, CSF1, CSF1R, CSF2RB, CSF3R, CTNNB1, CTSG, CTSS, CUL9, CX3CL1, CX3CR1, CXCL1, CXCL10, CXCL11, CXCL12, CXCL13, CXCL2, CXCL9, CXCR1, CXCR2, CXCR3, CXCR4, CXCR6, CYBB, DEFB1, DEFB103A, DEFB103B, DEFB4A, DPP4, EBI3, EDNRB, EEF1G, EGR1, EGR2, ELP1, ENTPD1, EOMES, ETS1, FADD, FAS, FCAR, FCER1A, FCER1G, FCGR2A, FCGR2B, FCGRT, FKBP5, FN1, FOXP3, FYN, G6PD, GAPDH, GATA3, GBP1, GFI1, GNLY, GP1BB, GPI, GUSB, GZMA, GZMK, HAMP, HAVCR2, HFE, HLA-A, HLA-B, HLA-C, HLA-DMA, HLA-DMB, HLA-DOB, HLA-DPA1, HLA-DPB1, HLA-DQA1, HLA-DQB1, HLA-DRA, HLA-DRB1, HLA-DRB3, HPRT1, HRAS, ICAM1, ICAM2, ICAM3, ICAM4, ICAM5, ICOS, ICOSLG, IDO1, IFI16, IFI35, IFIH1, IFIT2, IFITM1, IFNA2, IFNAR1, IFNAR2, IFNB1, IFNG, IFNGR1, IFNL1, IFNL2, IGF2R, IKBKB, IKBKE, IKBKG, IKZF1, IKZF3, IL10RA, IL11RA, IL12A, IL12B, IL12RB1, IL13RA1, IL15, IL16, IL17B, IL18, IL18R1, IL18RAP, IL19, IL1A, IL1B, IL1R2, IL1RAP, IL1RN, IL20, IL21R, IL22RA2, IL23A, IL27, IL2RA, IL2RB, IL2RG, IL3, IL32, IL36R, IL4R, IL5, IL6, IL6ST, IL7, IL7R, ILF3, IRAK1, IRAK2, IRAK3, IRAK4, IRF1, IRF3, IRF4, IRF5, IRF7, IRGM, ITGA2B, ITGA4, ITGA5, ITGA6, ITGAE, ITGAL, ITGAM, ITGAX, ITGB1, ITGB2, ITLN1, ITLN2, JAK1, JAK2, JAK3, KCNJ2, KIR3DL1, KIR3DL2, KIR3DL3, KIT, KLRB1, KLRC1, KLRC2, KLRC3, KLRC4, KLRD1, KLRF1, KLRF2, KLRG1, KLRG2, KLRK1, LAG3, LAIR1, LAMP3, LCK, LCP2, LEF1, LGALS3, LILRA1, LILRA2, LILRA3, LILRA4, LILRA5, LILRA6, LILRB1, LILRB2, LILRB3, LILRB4, LILRB5, LITAF, LTA, LTB4R, LTB4R2, LTBR, LTF, LY96, MAF, MALT1, MAP4K1, MAP4K2, MAP4K4, MAPK1, MAPK11, MAPK14, MARCO, MASP1, MASP2, MBL2, MBP, MCL1, MIF, MME, MR1, MRC1, MS4A1, MSR1, MUC1, MX1, MYD88, NCAM1, NCF4, NCR1, NFATC1, NFATC2, NFATC3, NFIL3, NFKB1, NFKB2, NFKBIZ, NLRP3, NOD1, NOD2, NOS2, NOTCH1, NOTCH2, NT5E, OAZ1, PAX5, PDCD1LG2, PDCD2, PDGFB, PDGFRB, PECAM1, PIGR, PLA2G2A, PLA2G2E, PLAAT4, PLAU, PLAUR, PML, POLR1B, POLR1G, POLR2A, POU2F2, PPARG, PPBP, PPIA, PRDM1, PRF1, PRKCD, PSMB10, PSMB5, PSMB7, PSMB8, PSMB9, PSMC2, PSMD7, PTAFR, PTGS2, PTK2, PTPN2, PTPN22, PTPN6, PYCARD, RAF1, RAG1, RAG2, RELA, RELB, RORC, RPL19, RTRAF, RUNX1, S100A8, S100A9, S1PR1, SDHA, SELE, SELL, SELPLG, SERPING1, SH2D1A, SIGIRR, SKI, SLAMF1, SLAMF6, SLAMF7, SLC2A1, SMAD3, SMAD5, SOCS1, SOCS3, SPP1, SRC, STAT1, STAT2, STAT3, STAT4, STAT5A, STAT5B, STAT6, STING1, SYK, TAGAP, TAL1, TAP1, TAP2, TAPBP, TBK1, TBP, TBX21, TCF4, TCF7, TFRC, TGFB1, TGFBI, TGFBR1, TGFBR2, THY1, TICAM1, TIRAP, TLR1, TLR2, TLR3, TLR4, TLR5, TLR7, TLR8, TLR9, TNFAIP3, TNFAIP6, TNFRSF10C, TNFRSF11A, TNFRSF13B, TNFRSF13C, TNFRSF14, TNFRSF17, TNFRSF1B, TNFRSF4, TNFSF10, TNFSF12, TNFSF13B, TNFSF15, TNFSF4, TOLLIP, TP53, TRAF1, TRAF2, TRAF3, TRAF4, TRAF5, TRAF6, TUBB, TYK2, UBE2L3, VCAM1, VTN, XBP1, XCL1, XCR1, ZAP70, ZBTB16, ZEB1

Column: mmc2.xls-Sheet1-Table_2_Ex_vivo_transcriptional_profile_of_sorted_T_cell_subsets
Caption: Supplementary material
Genes (571): ABCB1, ABCF1, ABL1, ADA, AHR, AICDA, AIRE, ALAS1, APP, ARG1, ARG2, ARHGDIB, ATG10, ATG12, ATG16L1, ATG5, ATG7, ATM, B2M, B3GAT1, BATF, BATF3, BAX, BCAP31, BCL10, BCL2, BCL2L11, BCL3, BCL6, BID, BLNK, BST1, BST2, BTK, BTLA, C1QA, C1QB, C1QBP, C1R, C1S, C2, C3, C4BPA, C5, C6, C7, C8A, C8B, C8G, C9, CAMP, CARD9, CASP1, CASP10, CASP2, CASP3, CASP8, CCL11, CCL13, CCL15, CCL16, CCL18, CCL19, CCL2, CCL20, CCL22, CCL23, CCL24, CCL26, CCL3, CCL4, CCL5, CCL7, CCL8, CCND3, CCR1, CCR10, CCR2, CCR5, CCR6, CCR7, CCR8, CCRL2, CD14, CD160, CD163, CD164, CD19, CD1A, CD1D, CD2, CD209, CD22, CD24, CD244, CD247, CD27, CD274, CD276, CD28, CD34, CD36, CD3D, CD3E, CD4, CD40, CD40LG, CD44, CD46, CD48, CD5, CD53, CD55, CD58, CD59, CD6, CD7, CD70, CD74, CD79A, CD79B, CD80, CD81, CD82, CD83, CD86, CD8A, CD8B, CD9, CD96, CD99, CDH5, CDKN1A, CEACAM1, CEACAM6, CEACAM8, CEBPB, CFB, CFD, CFH, CFI, CFP, CHUK, CIITA, CISH, CLEC4A, CLEC4E, CLEC5A, CLEC6A, CLEC7A, CLU, CMKLR1, CR1, CR2, CRADD, CSF1, CSF1R, CSF2, CSF2RB, CSF3R, CTNNB1, CTSC, CTSG, CTSS, CUL9, CX3CL1, CX3CR1, CXCL1, CXCL10, CXCL11, CXCL12, CXCL13, CXCL2, CXCL8, CXCL9, CXCR1, CXCR2, CXCR3, CXCR4, CXCR6, CYBB, DEFB1, DEFB103A, DEFB103B, DEFB4A, DPP4, DUSP4, EBI3, EDNRB, EEF1G, EGR1, EGR2, ELP1, ENTPD1, EOMES, ETS1, FADD, FAS, FCAR, FCER1A, FCER1G, FCGR2A, FCGR2B, FCGRT, FKBP5, FN1, FOXP3, FYN, G6PD, GAPDH, GATA3, GBP1, GBP5, GFI1, GNLY, GP1BB, GPI, GPR183, GUSB, GZMA, GZMB, GZMK, HAMP, HAVCR2, HFE, HLA-A, HLA-B, HLA-C, HLA-DMA, HLA-DMB, HLA-DOB, HLA-DPA1, HLA-DPB1, HLA-DQA1, HLA-DQB1, HLA-DRA, HLA-DRB1, HLA-DRB3, HPRT1, HRAS, ICAM1, ICAM2, ICAM3, ICAM4, ICAM5, ICOS, ICOSLG, IDO1, IFI16, IFI35, IFIH1, IFIT2, IFITM1, IFNA2, IFNAR1, IFNAR2, IFNB1, IFNG, IFNGR1, IFNL1, IFNL2, IGF2R, IKBKB, IKBKE, IKBKG, IKZF1, IKZF2, IKZF3, IL10, IL10RA, IL11RA, IL12A, IL12B, IL12RB1, IL13, IL13RA1, IL15, IL16, IL17A, IL17B, IL17F, IL18, IL18R1, IL18RAP, IL19, IL1A, IL1B, IL1R1, IL1R2, IL1RAP, IL1RN, IL2, IL20, IL21, IL21R, IL22, IL22RA2, IL23A, IL23R, IL26, IL27, IL2RA, IL2RB, IL2RG, IL3, IL32, IL33R, IL36R, IL4, IL4R, IL5, IL6, IL6ST, IL7, IL7R, IL9, ILF3, IRAK1, IRAK2, IRAK3, IRAK4, IRF1, IRF3, IRF4, IRF5, IRF7, IRF8, IRGM, ITGA2B, ITGA4, ITGA5, ITGA6, ITGAE, ITGAL, ITGAM, ITGAX, ITGB1, ITGB2, ITLN1, ITLN2, JAK1, JAK2, JAK3, KCNJ2, KIR3DL1, KIR3DL2, KIR3DL3, KIT, KLRB1, KLRC1, KLRC2, KLRC3, KLRC4, KLRD1, KLRF1, KLRF2, KLRG1, KLRG2, KLRK1, LAG3, LAIR1, LAMP3, LCK, LCP2, LEF1, LGALS3, LIF, LILRA1, LILRA2, LILRA3, LILRA4, LILRA5, LILRA6, LILRB1, LILRB2, LILRB3, LILRB4, LILRB5, LITAF, LTA, LTB4R, LTB4R2, LTBR, LTF, LY96, MAF, MALT1, MAP4K1, MAP4K2, MAP4K4, MAPK1, MAPK11, MAPK14, MAPKAPK2, MARCO, MASP1, MASP2, MBL2, MBP, MCL1, MIF, MME, MR1, MRC1, MS4A1, MSR1, MUC1, MX1, MYD88, NCAM1, NCF4, NCR1, NFATC1, NFATC2, NFATC3, NFIL3, NFKB1, NFKB2, NFKBIA, NFKBIZ, NLRP3, NOD1, NOD2, NOS2, NOTCH1, NOTCH2, NT5E, OAZ1, PAX5, PDCD1, PDCD1LG2, PDCD2, PDGFB, PDGFRB, PECAM1, PIGR, PLA2G2A, PLA2G2E, PLAAT4, PLAU, PLAUR, PML, POLR1B, POLR1G, POLR2A, POU2F2, PPARG, PPBP, PPIA, PRDM1, PRF1, PRKCD, PSMB10, PSMB5, PSMB7, PSMB8, PSMB9, PSMC2, PSMD7, PTAFR, PTGER4, PTGS2, PTK2, PTPN2, PTPN22, PTPN6, PYCARD, RAF1, RAG1, RAG2, RELA, RELB, RORC, RPL19, RTRAF, RUNX1, S100A8, S100A9, S1PR1, SDHA, SELE, SELL, SELPLG, SERPING1, SH2D1A, SIGIRR, SKI, SLAMF1, SLAMF6, SLAMF7, SLC2A1, SMAD3, SMAD5, SOCS1, SOCS3, SPP1, SRC, STAT1, STAT2, STAT3, STAT4, STAT5A, STAT5B, STAT6, STING1, SYK, TAGAP, TAL1, TAP1, TAP2, TAPBP, TBK1, TBP, TBX21, TCF4, TCF7, TFRC, TGFB1, TGFBI, TGFBR1, TGFBR2, THY1, TICAM1, TIRAP, TLR1, TLR2, TLR3, TLR4, TLR5, TLR7, TLR8, TLR9, TNF, TNFAIP3, TNFAIP6, TNFRSF10C, TNFRSF11A, TNFRSF13B, TNFRSF13C, TNFRSF14, TNFRSF17, TNFRSF1B, TNFRSF4, TNFRSF8, TNFRSF9, TNFSF10, TNFSF11, TNFSF12, TNFSF13B, TNFSF15, TNFSF4, TNFSF8, TOLLIP, TP53, TRAF1, TRAF2, TRAF3, TRAF4, TRAF5, TRAF6, TUBB, TYK2, UBE2L3, VCAM1, VTN, XBP1, XCL1, XCR1, ZAP70, ZBTB16, ZEB1
